Source: Rummagene, which extracts columns of genes from supplementary tables. Genes are given as human symbols even where the study used another organism, and not in the table's order.

Genes (27): MSH6, FAM135A, HOXA5, MTUS1, MYC, HOXC8, TGFBR3, MBD4, RTL8C, MRPS35, ATP6V1F, CDKN1B, PLEKHA3, AJUBA, MAPK1, SARAF, HSD17B10, BCAR3, NUP155, KCNJ2, HOXB7, HOXB8, TRPC3, PRUNE2, IGF2BP3, SP100, MED10
Column: Table1.xlsx-1_Target_result-gene

Genes (255): RNF111, LAYN, CPEB4, WDR41, CDK14, FBXO33, CDC73, GMEB1, MYLIP, CDKN1B, MXD1, CLSTN2, GALNT13, BEND4, DERL2, OCIAD2, S1PR1, POU6F2, ARID1A, FRMD5, UBE2K, PEAK1, SHOC2, LIN7A, RC3H1, WDR45B, PTPRJ, CACNA1C, PTPRS, TRAK2, INTS6, CDS2, NR3C2, GCFC2, SHH, CDH7, TAOK1, AAGAB, KCNMB3, THSD7A, PDK2, MFAP3L, R3HDM2, USP15, IGF1R, PLXDC2, STK24, MTHFD1L, ARK2C, NLK, RIC3, DNAAF9, TRIM33, ZFPM2, KDR, MFHAS1, PPP2R5A, NPAS3, COQ4, PDGFRA, IRF2, LRRC40, RAF1, VKORC1L1, TPCN1, CTNND1, PLCXD3, ADNP, ADGRL3, MALSU1, DYRK1A, PAG1, ROMO1, NRIP1, FICD, CDYL2, MNMIP1, JDP2, UBASH3B, CNOT12, TNRC6B, INTS13, DYNC1LI2, WNT10B, PNISR, NDFIP1, SHROOM1, CPEB1, RPS6KB1, PARVA, BLTP3B, TRIM45, GREM1, HCFC2, RUNX2, PEDS1, SPINDOC, SP3, VCAN, RIMS4, GDAP2, PLCG1, ERBB4, RBIS, PNRC1, PATL1, CHST7, KLHL15, SESN3, KCTD16, TPR, ONECUT3, KLHL23, PTP4A2, PIK3CB, SH3PXD2A, CEP83, KDSR, EPN2, STT3B, FIGN, USP3, CDK13, TUBB, PCDH1, NRXN1, UTY, TMEM167A, PPP1R12A, KANK4, ZNRF1, TAF4, CLK3, DMXL1, TJP1, KIF3A, TMEM33, ITGA8, PHF12, WDR72, FOXN3, TTC17, ETS1, XPO5, DCAF5, SORCS2, SRSF7, ARMCX3, EPHA5, CAST, PLEKHA6, CD47, LHX9, MPLKIP, RNF44, MAN1A1, SEMA4G, TNFAIP8, KCNJ2, CASZ1, GLIS3, CFAP263, SUZ12, TBL1XR1, CPA4, MTF2, CENPP, DOCK9, SOX11, HAS2, KPNA3, TMEM86A, RIN2, MGAT5, CPSF7, KMT2D, ARHGEF17, LUC7L3, HNRNPC, DHX40, RASSF3, CPEB3, FBXO42, CDH22, NCK2, CDC50A, SECISBP2L, USP47, PI15, ZBTB8B, ARRDC3, DLGAP4, NR4A2, RAB2A, PTGFRN, KIF1B, TSHZ3, UBE2V1, USP9X, SHC3, FZD5, FBXO30, KDM6A, GABRB2, UNC5B, SMURF2, PAPOLG, DDX3X, TNPO1, CACNB4, BAZ2B, RANBP3, KCMF1, EBF1, CEP15, MEMO1, PPIP5K2, ZNF516, RFX7, ADD3, ZNF488, HOXB6, FBXL7, PRMT1, ESRRG, CLOCK, NXPH1, TOMM22, LIN28B, LDLRAD4, INTU, ZNF292, EPHA8, TMED2, SOCS3, NMT2, KDM3B, HNRNPL, MPV17, ARMC10, SERP1, IPO7, MOB3C, PEDS1-UBE2V1, GJC1, ATP13A3, ZFAND5, KPNA1, INPP5K, ABI2, PLXNC1, FRMPD4, BRD1, RAB18, ANKRD27
Column: Table1.xlsx-2_TargetScan8_0__miR-455-5p-Target_gene

Paper: PMC12738353
